Gene lists read by software from the paper's tables and supplementary files (Rummagene). Names were converted to human gene symbols, whatever the organism studied; row order is not kept.

Genes (6): ACTB, B2M, GAPDH, HPRT1, PPIA, YWHAZ
Column: peerj-10-14221-s004.xlsx-Sheet1-Primer_name
Caption: are listed in Table S1. Primer sequences were designed using the Primer-BLAST software (https://www.ncbi.nlm.nih.gov/tools/primer-blast) (**Table S2**)  Primers sequence  Click here for additional data file

Paper: PMC9583855
